Paper: PMC7755226
Gene lists read by software from the paper's tables and supplementary files (Rummagene). Names were converted to human gene symbols, whatever the organism studied; row order is not kept.

Column: pone.0244025.s013.xlsx-validate_PME-Lung_Tissue_enriched
Caption: Microarray studies that each sampled total RNA in at least ten mammalian tissues (see **S1 File**)  File S1 is the dataset containing reference compilation of virus regular habitats, tissue total RNA AVP mRNA expressions, and LoM AVP mRNA expressions.(XLSX)  Click here for additional data file
Genes (13): SFTPA1 HTR3C AGER SFTA2 RTKN2 LAMP3 SFTPC SCGB3A2 SCGB1A1 CACNA2D2 SFTPA2 SFTPB SFTPD

Column: pone.0244025.s013.xlsx-LoM_human_lung_epithelial-Ensembl_ID
Genes (834): KLRB1 AFAP1L2 PLAC8 MPRIP FCRL6 IFIT2 ZNFX1 IFIH1 PKIB DTX3L DCN PKIA GADD45G SLC7A5 SELENBP1 FGG CEACAM1 BTN3A2 TPD52 WSCD1 TPSD1 CDH6 FGFR3 BPIFA2 EIF6 HK3 GALNT6 VWA5A CASP1 RIPOR3 MYCBP2 ANKRD23 BAIAP2 ZNF776 ZNF185 MGAT3 NEURL3 UBE2K PARP12 C4B HLA-B PIK3R5 SLAMF7 TRAF3IP3 CELF2 RASA4 ADGRF1 ST6GALNAC5 NCKAP5 EPS8L1 ZNF208 SBNO2 LIPA NTRK1 HK2 CDKN2A ADGRG1 HOXA3 COG5 ZC3H12A MSMB AMACR WDR6 IFNB1 FGFR1 HELZ2 NHSL1 PIGR TNFRSF6B LGALS3BP KCNK15 BMP4 TNFRSF12A TSPAN1 USP18 SPINK5 GCM1 TSPAN12 COL27A1 TLR2 BMP6 FBN3 ZNF177 MIDN CSF3R UXS1 DUOXA2 H2AC20 RUFY4 RHEX SMIM14 LTB4R2 VEGFA RAB44 B2M VWA5B2 LCP1 RTKN2 KLK5 LRRC17 ISG20 FBXO32 ADAR CXCL3 TBX2 KIF1B NEXN CLEC12A FLRT2 GRP FLNB LGALS9 MAFA BIRC3 FRMD1 SACK1F CYP4F12 TNRC6C ZBP1 GPSM1 HHEX SLC6A6 EPDR1 HIF3A NTN4 KLF13 TAP1 ITGAE PRKD2 GMPR LGALS3 PHF11 RALB MAP4K2 KANK2 ACCS MT2A CAPG CYP24A1 ATG16L2 PTCH1 NRXN1 GNA15 KCNH4 SLC45A1 GRIP2 SPECC1L XAGE1A ADAMTS5 HMCN1 CCDC68 ABCA3 SLC4A11 IL33 LAMA4 FXYD3 NPL CKMT1A TMEM248 UCP1 COLEC10 ACOX2 RASGRP3 ASPN NNMT ZC3HAV1 TFAP2A ZEB2 PSTPIP1 CLTB SMAD3 NTNG1 ALPP RAD23B MS4A4A GPA33 ACY3 SAA2-SAA4 KIF21B RIGI CYTH4 SYT15 EMB DAAM2 DDX60 TIMM10 CLDN10 ODAM GDPD5 DCAF7 RBCK1 FTH1 PLEKHM2 CHI3L1 ZNF302 TTC14 ADAMTS12 CDO1 P2RY6 SOSTDC1 OLFML2A CCND3 BRINP3 CIMAP1B IRF9 SCN2B CFB PLEKHF1 SMIM31 THNSL2 ANXA3 PPM1J WFDC2 FBXL22 MAST4 SLC27A6 MPEG1 AMN COL7A1 BNIPL ACADM SPOCD1 NR2F1 SLIT2 GPX3 NHERF1 NTNG2 FGF23 ASPG ISG15 SELENON CAPN13 TSC2 CHRDL2 IL15RA TRIM34 TPSB2 ECM2 TRANK1 CD200 MYD88 KIAA0408 CD7 CDS2 LAD1 MLKL THEMIS2 SSTR2 HLA-DQB1 LCN2 DOK7 FHL1 EVA1C WDR81 ICAM1 SOCS4 DDX60L LRRK2 POSTN PARP10 RNF213 ROBO2 PGAM4 CORO1A EDIL3 UBE2L6 HYAL2 HP CARD19 RNF145 POU3F1 TMPRSS4 NECTIN1 ACBD6 NBEAL2 IGFLR1 HSPA8 LCK ACE AMHR2 FOSL1 SOX11 COL1A2 VAV1 MICALL2 SERTM2 HS3ST1 RPL18A NAP1L3 IDS NCF4 GDF15 TNFAIP2 ZAP70 ARMCX2 SH3PXD2B MC1R PIEZO1 PLA2G4C SEPTIN4 STEAP1 LARGE1 CSRNP1 RHBDF2 LTA4H IGSF8 SAA4 NT5C3A ITLN2 GAPDH PLEKHG4B ZNF540 P2RY2 CD96 APOL4 MYO1G ZCCHC14 STAT2 CCDC88B DHX58 OGFR PEG3 DUOX1 B4GALNT3 RPS24 CXCL17 ADGRA2 TNS1 LRRN4 GFUS PLA1A FGA JAK3 SELENOP PARP14 RELB ADGRL3 FLT4 CDH3 MYLK KLK10 MRI1 ATP8A2 RASL11B ATG2A LRRC25 PLAAT2 HOXA2 CAMKK2 SRCAP NEUROD2 MS4A2 CACNG8 OLFML1 LIF FAT2 SIGLEC11 HMGB3 SGCD CH25H CELSR3 NDST2 RPL10L PRRT2 CXCL2 PTGES CYBA AGAP1 PSME2 R3HDM4 ATP9A IGSF9 SHISA5 IFI44L PHOSPHO1 BMP3 EDN3 GSTM5 MYOCD APOL1 PI3 CCND1 TYMP OAS1 TF MAFF CZIB ATP1A4 COL13A1 CARD16 TGFB2 ZNRF1 SLC2A1 SPSB1 RTP4 EPSTI1 IFI35 VAT1 PXDN CEBPB ABLIM3 AGAP3 TNFSF9 DMBT1 S100A2 NFKB2 WNT6 SAMD9 OAS2 LTBP2 REC8 KLF6 SERTM1 PRSS35 NMI HAL COL4A1 SLC11A1 MARVELD2 MAP3K6 JAML CXCL1 SLC25A28 SMTNL1 STAT1 PLEC PXN KLRK1 GLI1 RNF19B SLC44A3 TRIL RAD52 TRAF4 MAPK7 FUT2 PNPT1 PTPN2 BOLL SCNN1A MIEF1 KCTD15 LRRC36 SHH CNEP1R1 TFF3 ELAPOR1 SP100 FN1 KLHDC7B NRXN3 RND1 SON SDC2 MS4A15 PAQR9 LGALS9B CORO6 MYO6 SUCNR1 IRF7 CSF3 CFI PITPNM1 NDST1 MT1G MCAM EIF2AK2 UCP2 MEOX2 RET XAF1 RHOV FOLH1 CD247 IRF1 DPP10 LAP3 TRIM5 HMGA1 SLC22A31 AQP5 ALDH3A1 SYNGR1 ALPL ST8SIA2 HLA-F ATG4D TBX4 TNS3 MX1 SCO2 FHIP1B AKAP7 CALHM5 SAA2 FRAS1 PARP9 TMC5 ITPKC IFIT5 PSMB8 MT1M SLC15A3 PLIN2 METTL27 BTK GNG2 C1orf141 MUCL1 OASL SYT15B WAS ALDOA LEMD1 MUC5B TGFBR3L COXFA4L3 GMDS STEAP3 ARRDC2 IDO1 GNG5 NECTIN2 WDR90 VSNL1 HERC5 TREX1 SAMHD1 PLA2G2A SERPINF2 IL32 BAZ1A MVP SLC16A5 PLCB2 ACTN2 PCDH18 SERINC2 DIPK2B TRIM14 P2RX7 PLEKHA4 CCT7 HERC6 CAV1 IFIT1 TNR CSNK1E SLC7A3 AHNAK ICAM4 MAP4K4 SERPINA3 SECTM1 FGFR2 TSPAN18 A4GALT PDE1B DUOXA1 FSTL3 C1orf198 WIPF3 GRID1 PRELID1 ABCC3 MTFP1 MEIS1 RPL22L1 ANKRD9 ARID5A AOC3 DUSP23 NID2 LYPD5 SERPINF1 IGDCC4 TRIM25 SAA1 BCHE FAM20C MX2 ACKR1 CAPN3 RGS16 CYP4B1 ABCA7 IFNL2 MS4A6A SLCO4A1 UGT1A7 IFNL1 GZMK SEPTIN7 SFTPA2 RRAD SERPING1 SEMA3B CYP4F3 CLDN5 APOBEC3G KCNQ3 HTATIP2 TNFSF14 TIMP1 ITGAM CYP1A2 GRM2 PIK3AP1 GSTM2 S100P SPARC MT1E GPRC5A ATP1A3 GRINA SAMSN1 FAM181A SLC18A2 IFI6 ANP32A TCF21 ELF3 MSRB1 OAS3 WNT2 MYO3A IFITM1 KCNN4 BCL3 SLC39A10 CD163L1 NANS CCDC9B COL26A1 HOXB7 ALKAL1 LINGO4 PEG10 BPIFA1 GPR137B STRA8 PCBP2 NQO1 FASLG HOXA6 GUCY1A1 ITGAX LY6E GPM6A RUNX1 SEPTIN11 GLT8D2 PML ADAM8 PTH1R ITGB7 PTPN7 IFI27 METAP2 PSEN2 C4A CMPK2 HOXB3 C11orf91 ACVRL1 CSF1R ZFTA PATL2 SMIM43 DNAJC19 BST2 NKG7 TIGD3 RNF114 C1R SEMA4B PLEKHO1 NLRC5 CBLC CARS1 ENTREP1 CRLF2 ATP10B C5orf63 SPMAP2 PPP1R16A HPGD UPK3B DTX2 CAMK4 CEBPD AOX1 GABBR1 HPSE SRRM2 SLC6A8 SULT1E1 GPX2 MMP3 MFAP2 CP TPSAB1 BICDL1 KRT17 TNFSF13B HRH2 KIRREL1 TENT5A XAGE1B NREP PFKP ATP10A DEFB4A SLAMF1 STARD5 SIGLEC6 ABO NXF3 CCL19 TGFBI PLIN5 MCEMP1 C3 OVCH1 JADE2 OR1I1 TMEM35A HLA-DQA1 CCDC194 N4BP2L2 SPTBN2 RPP21 HDC COL4A5 SAMD9L MOV10 TMEM52 IL18BP DCLK2 SP110 PLSCR1 C2CD4A BCL2L1 SPDEF CD38 CLU OGN FGFR4 C1S FCMR IFITM3 POU2F2 UNC93B1 GIMAP5 RSAD2 SYNPO2 PLA2G4F LRG1 CELSR1 KIF12 CEMP1 HSH2D FAM20A SCHIP1 RHOBTB2 GPNMB CACNG2 APH1B CR1L IFIT3 CAT EDNRA KLRG1 KRT7 TCEAL7 LBH LOXHD1 CCL20 TGFB3 CD6 VWA2 CTSE ITM2A TMED10 FMNL1 PLEKHA6 MYRF NR4A1 GYPE ARHGAP9 SPATS2L SACK1A TIE1 SHFL TMEM176A JUNB SNAI2 TAMALIN HESX1 P2RX1 CD48 HSD17B6 PHRF1 VMO1 GNAO1 IFI44 AXIN2 MUC4 SMPX TREM1 NUPR1 ZNF536 CCL5 ETV7 IRF8 TRO FRY KANK1 ABCA8 BATF COL6A3 PLAAT4 PDGFRB MARCHF7 SLC35F2 MYH11 JCAD GBP1 ATPSCKMT ITGB4 ELN NRBP2 NMT1

Column: pone.0244025.s013.xlsx-LoM_human_lung_epithelial-Gene_name
Genes (860): PDGFRB FOLH1 ECM2 CCDC9B COG5 ITLN2 RPP21 TIGD3 LAMA4 SEPTIN11 AGAP1 ARID5A BICDL1 FBXL22 PHRF1 RUFY4 AMN MMP3 RPL18A ICAM4 GCM1 TFF3 TENT5A CDH6 ALKAL1 TSPAN1 TMEM176A ZNF177 UCP1 APOBEC3G USP18 SERPINA1 MAP4K2 PLA2G2A BMP6 MYO3A SDC2 TNFAIP2 HK2 SPINK5 PLAAT2 WDR81 PHOSPHO1 EDN3 LAP3 OVCH1 IFI6 BST2 TNS1 FGFR4 TSPAN18 CSF3 KIAA0408 MT2A GRIP2 RGS16 HOXA6 ZBP1 HRH2 CKMT1A NEURL3 CACNG2 SAMSN1 PLIN5 LEMD1 RBCK1 LRRK2 SFTPA2 CACNG8 IFITM1 MAFA PSMB8 CCL5 ANKRD9 PLA2G4F COL6A3 ZNF302 HSH2D CARS1 MSRB1 PXN NEXN LRRC36 RNF114 CEACAM1 GPX2 TPD52 FGF23 ELAPOR1 KIF21B IDS APH1B SAA2-SAA4 PPM1J IFNL1 TNFRSF6B NNMT CAPG TREM1 KCNQ3 NR4A1 POU2F2 NID2 ZCCHC14 MAP4K4 PLAC8 HYAL2 TMEM35A GZMK PAQR9 VWA5B2 IFIT1 DUSP23 EPDR1 GIMAP5 ALPL COL27A1 ITGAE SUCNR1 CAPN3 GDF15 TNFSF9 TNRC6C RPL10L UNC93B1 NCF4 MAPK7 SELENOP CFI GLT8D2 IRF7 IGSF8 CDKN2A IFNB1 ZNF208 HPGD TBX2 NRXN3 RASGRP3 SSTR2 GPRC5A ADAMTS12 SIGLEC6 LRG1 ACKR1 LARGE1 DCN ABLIM3 IFI44 XAF1 MS4A6A KLK10 ALPP GPA33 PLEC KANSL1 FXYD3 MYRF MYLK SYT15 TRIL P2RY6 KANK1 RPL22L1 SERPING1 CLDN10 CDO1 CSF1R SLC16A5 IFIT3 TGFBI CARD16 DDX60 ACCS FOSL1 SPARC VWA2 FN1 VSNL1 RHEX NFKB2 KIRREL1 HLA-G TTC14 TMPRSS4 METRNL HLA-B COXFA4L3 CEBPD ACY3 LIF BRINP3 REC8 AOC3 NQO1 TCF21 C4A SAMD9 ADAM8 METTL27 ACADM OAS1 B3GALT4 PML ATPSCKMT CD200 CD163L1 RUNX1 GPM6A OGFR PLAAT4 RRAD EDIL3 FAM20C TPSB2 TRIM27 DIPK2B SHH NMI HMGB3 RIPOR3 MS4A4A BATF FLRT2 R3HDM4 VAV1 ST8SIA2 SOX11 OAS2 NDST1 SON GDPD5 BTN3A2 CCND1 SELENON DDX60L EMB LCN2 SLC35F2 ABCA7 PFKP TLR2 UPK3B ZC3HAV1 MX1 NECTIN1 ITPKC SHISA5 CD247 CHRDL2 MT1G ARHGAP9 SLC2A1 SLAMF7 PRKD2 DCAF7 TNFSF14 JADE2 CORO6 MUC4 CCL19 PI3 C4B_2 MVP FRAS1 DUOXA1 CSNK1E MAST4 SLC11A1 WSCD1 ADGRG1 SLC22A31 OASL COL26A1 FBXO32 MT1M SLC45A1 HOXB7 CZIB PKIA PLCB2 SACK1F FLOT1 XAGE1B EVA1C GLI1 TNS3 ABCA3 EIF6 TRAF4 PSTPIP1 LCK DEFB4B IFNL2 BMP4 MIDN CBLC GALNT6 PPP1R16A ODAM FLNB CELSR1 NHSL1 RAB35 PRIMA1 GNAO1 CCND3 TIE1 ARHGAP11B MSMB FLT4 VAT1 NRXN1 CP KCNN4 TAPBP DUOX1 IFI27 CXCL3 TRIM14 RPS24 AHNAK GYPE KCTD15 ASPG DAAM2 BIRC3 SIGLEC11 PTGES FAT2 SLIT2 CXCL17 JUNB ZNF540 DMBT1 JCAD JAML OCA2 EPS8L1 CALHM5 SACK1A GSDMC METAP2 MTFP1 HLA-DMB NECTIN2 LGALS3BP SLC7A3 PARP12 PLEKHG4B RND1 GUCY1A1 CYP1A2 SBNO2 HIF3A JAK3 KRT17 TFAP2A SHFL SLC39A10 CCHCR1 CLEC12A LY6E NT5C3A MARCHF7 WDR90 CD6 STARD5 BTK WDR6 CDS2 TSC2 TPSD1 WNT6 SERTM1 GPNMB ETV7 RAD52 ZC3H12A CAMK4 IGSF9 FGFR2 LTA4H ZNRF1 LRRC25 NREP SELENBP1 NAP1L3 KLRK1 ANP32A P2RY2 CLU FTH1 H2AC20 HLA-DQA1 NTNG1 MIEF1 FAM20A SYNGR1 ALDH3A1 SMIM14 HESX1 ACOX2 SEPTIN4 PITPNM1 KLF13 SRRM2 UXS1 MOV10 ADGRL3 NUPR1 VMO1 MFAP2 MLKL KCNH4 KLHDC7B CSF3R ENTREP1 GPANK1 EDNRA SLC6A8 ABCC3 RTKN2 HELZ2 C1S TIMP1 GNA15 SNAI2 FHIP1B A4GALT AMHR2 MICALL2 C11orf91 HLA-C TNFSF13B ATG2A TMEM248 POSTN SLC44A3 TRAF3IP3 RHOBTB2 RNF145 CMPK2 TUBB RAD23B CYBA IFI44L CH25H MS4A15 ITGAM KLRG1 CRLF2 PRRC2B SLCO4A1 BPIFA2 APOL4 C1orf141 TAMALIN CCDC68 ISG15 UBE2K AMACR IFITM3 IFIH1 IL33 KRT7 NXF3 HSD17B6 NIPA1 SAA2 ELF3 ARRDC2 GRP HAL SCN2B ATP9A GPR137B MYH11 WFDC2 C1R ADGRF1 ANKRD23 GBP1 FGFR1 DUOXA2 AKAP7 HP NANS CCT7 FASLG IRF9 PHF11 B4GALNT3 P2RX1 IL15RA LGALS3 IFIT5 CXCL2 WAS ATG16L2 EIF2AK2 TMED10 ACVRL1 FCRL6 FSTL3 SEPTIN7 MGAT3 CFB PIGR IGDCC4 PEG10 LGALS9B PDE1B AXIN2 S100P UCP2 ITGB7 MUC5B CNEP1R1 OAS3 PSEN2 ZNF776 PARP10 MCAM CEMP1 SERPINA3 BCL3 ZAP70 SP110 IFIT2 TYMP NEUROD2 SCO2 SCHIP1 THEMIS2 CYP4B1 MYD88 MEOX2 PTCH1 GSTM5 ITGB4 NDST2 PCBP2 LIPA PTH1R CHI3L1 HLA-DQB1 RAB44 NRBP2 HMGA1 HK3 IFI35 IL32 FRMD1 SOCS4 IDO1 S100A2 CD48 LAD1 MYCBP2 TMC5 CYTH4 CAMKK2 FGG SCNN1A GMDS FGFR3 LOXHD1 DPP10 GMPR ELN HSPA8 HTATIP2 PIEZO1 FMNL1 PRSS35 BAIAP2 TGFB2 ADGRA2 PBX2 SAA1 PGAM4 PRRT2 RTP4 PLSCR1 KIF12 TIMM10 BAZ1A PXDN SLC18A2 LINGO4 DEFB4A SAMD9L ABCA8 PLEKHF1 STEAP1 RSAD2 ATG4D COL1A2 ZEB2 SLC7A5 UGT1A7 SLC4A11 C4B MC1R HMCN1 LGALS9 LBH SMIM31 COL4A1 NMT1 ZFTA SECTM1 SLC6A6 NTN4 COL7A1 IRF8 KLK5 MAFF OLFML1 LRRN4 TRIM25 KLRB1 EPSTI1 FAM181A MPRIP KLF6 PLEKHM2 DHX58 TNR CELF2 AGAP3 LYPD5 BMP3 ANXA3 PLEKHA6 BPIFA1 PARP14 TREX1 KCNK15 OR1I1 ZNF536 HOXA2 CD7 GSTM2 VEGFA SERTM2 FGA ATP8A2 IL18BP ALDOA OLFML2A B2M LTB4R2 THNSL2 NHERF1 DTX2 TRANK1 CAV1 RNF213 SERPINF1 MPEG1 TGFB3 CCDC194 PARP9 ST6GALNAC5 PSME2 GPSM1 NCKAP5 RALB GNG5 HERC6 PLA1A SAMHD1 SOSTDC1 SYNPO2 PLA2G4C STEAP3 ADAR STAT1 PLEKHA4 SMAD3 CYP24A1 NR2F1 ACBD6 FRY CELSR3 HHEX DOK7 SERPINF2 HPSE ASPN DCLK2 C3 SPSB1 SLC25A28 ABO C1orf198 BOLL CYP4F3 BCHE RELB SPOCD1 HOXA3 SPMAP2 GRINA ROBO2 CORO1A FHL1 APBA1 SP100 GABBR1 RASA4 FCMR ATP1A3 AFAP1L2 PATL2 HSPA1B SLC27A6 SH3PXD2B COL13A1 GRM2 UBE2L6 CCDC88B POU3F1 CSRNP1 ITGAX TAP1 SMIM43 STAT2 GADD45G GNG2 APOL1 N4BP2L2 ISG20 SRCAP MYOCD CDH3 TGFBR3L SGCD TRO CASP1 MT1E CARD19 KIF1B ICAM1 CLDN5 HS3ST1 SLC15A3 MAP3K6 HOXB3 TRIM34 ATP1A4 PNPT1 CLTB SPECC1L IGFLR1 RIGI STRA8 PPP2R3B SAA4 CD96 SPTBN2 TMEM52 ZNFX1 IRF1 BNIPL CR1L RHOV SLAMF1 VWA5A NKG7 PTPN7 DTX3L ITM2A NTRK1 RET MS4A2 GAPDH SMPX ACTN2 LTBP2 CYP4F12 MYO6 SPDEF MYO1G MARVELD2 SEMA3B GFUS PEG3 TBX4 PIK3R5 CTSE SPATS2L H2AC18 FUT2 CXCL1 ACE CIMAP1B GRID1 HLA-F AQP5 CAPN13 OGN ARMCX2 AOX1 XAGE1A MCEMP1 P2RX7 TNFRSF12A FBN3 PLIN2 RASL11B ATP10A ZNF185 ADAMTS5 C5orf63 RHBDF2 MUCL1 KANK2 PTPN2 TSPAN12 MRI1 SULT1E1 CEBPB NBEAL2 PCDH18 COL4A5 MEIS1 CAT WNT2 TF LCP1 CD38 HDC PRELID1 TPSAB1 NPL HERC5 NLRC5 NTNG2 PLEKHO1 ATP10B SERINC2 PKIB CCL20 WIPF3 C2CD4A BCL2L1 SMTNL1 PIK3AP1 TRIM5 SEMA4B LRRC17 GPX3 DNAJC19 MX2 RNF19B COLEC10 TCEAL7
